Paper: PMC9469899
Gene lists read by software from the paper's tables and supplementary files (Rummagene). Names were converted to human gene symbols, whatever the organism studied; row order is not kept.

Column: NIHMS1752095-supplement-1752095_SD_Fig_3.xlsx-Fig_3f-Unnamed_1
Genes (22): THBS1, SPARC, COL5A2, BGN, COL1A1, SPON2, EMILIN1, DCN, VCAN, VTN, LUM, LAMA2, LGALS1, COL6A2, EFEMP2, COL18A1, ANXA2, COL6A3, COL5A1, COL15A1, AGRN, COL1A2
